Gene lists read by software from the paper's tables and supplementary files (Rummagene). Names were converted to human gene symbols, whatever the organism studied; row order is not kept.

Genes (5): TLR2 TLR3 TLR4 TLR5 TLR8
Column: TBSD_0_1804460.nxml--TLR

Paper: PMC7484569
